Gene lists read by software from the paper's tables and supplementary files (Rummagene). Names were converted to human gene symbols, whatever the organism studied; row order is not kept.

Genes (98): GTF2H3, PIWIL1, ULK1, ORAI1, SBNO1, RSRC2, DDX55, GOLGA3, RNF34, PITPNM2, C12orf43, BRI3BP, KNTC1, NCOR2, IL31, STX2, RILPL2, ZNF268, RIMBP2, HIP1R, ATP6V0A2, HCAR2, CCDC62, FBRSL1, SCARB1, SFSWAP, VPS33A, MLEC, POLE, MLXIP, DIABLO, HNF1A, PUS1, DDX51, ADGRD1, SPPL3, ZNF140, ZNF84, TMEM132C, PGAM5, PXMP2, P2RX4, GLT1D1, HCAR3, CLIP1, P2RX7, ZNF605, MTRFR, CFAP251, TMEM120B, EIF2B1, ZNF10, ZNF26, NOC4L, MMP17, ACADS, TMED2, BCL7A, OASL, GALNT9, HCAR1, MPHOSPH9, UBC, DENR, LRRC43, RILPL1, DHX37, B3GNT4, CDK2AP1, RFLNA, AACS, EP400, UNC119B, OGFOD2, CCDC92, CAMKK2, ANAPC5, HPD, PSMD9, ZNF664, ABCB9, CABP1, RHOF, RAN, FZD10, TMEM132B, ZCCHC8, CHFR, MORN3, VPS37B, TCTN2, DNAH10, SLC15A4, ARL6IP4, SNRNP35, P2RX2, ANKLE2, POP5
Column: NIHMS517488-supplement-5.xlsx-del_genes_annotated_UCEC_txt-12q24_33
Caption: to 95 in endometrial cancer; 42% were amplification peaks and 58% were deletion peaks; **Supplementary Table 3**

Genes (36): OR6B2, OTOS, STK25, BOK, PPP1R7, TWIST2, NEU4, MAB21L4, SNED1, COPS9, NDUFA10, CAPN10, GPC1, OR6B3, THAP4, GAL3ST2, MTERF4, ANO7, DTYMK, ASB1, FARP2, ANKMY1, AGXT, PDCD1, PRR21, AQP12B, IFT54, RNPEPL1, PASK, GPR35, KIF1A, AQP12A, HDLBP, D2HGDH, ATG4B, DUSP28
Column: NIHMS517488-supplement-5.xlsx-del_genes_annotated_UCEC_txt-2q37_3
Caption: to 95 in endometrial cancer; 42% were amplification peaks and 58% were deletion peaks; **Supplementary Table 3**

Genes (17): GJA3, TPTE2, IFT88, SAP18, SKA3, ZMYM5, XPO4, MRPL57, GJB2, IL17D, EEF1AKMT1, CRYL1, PSPC1, LATS2, GJB6, TUBA3C, ZMYM2
Column: NIHMS517488-supplement-5.xlsx-del_genes_annotated_UCEC_txt-13q11
Caption: to 95 in endometrial cancer; 42% were amplification peaks and 58% were deletion peaks; **Supplementary Table 3**

Genes (23): ZNF718, CTBP1, TMEM175, GAK, IDUA, UVSSA, SLC26A1, ZNF732, DGKQ, SPON2, ZNF141, PIGG, FGFRL1, ZNF721, MAEA, RNF212, SLC49A3, PDE6B, PCGF3, CPLX1, ZNF595, ATP5ME, MYL5
Column: NIHMS517488-supplement-5.xlsx-del_genes_annotated_UCEC_txt-4p16_3
Caption: to 95 in endometrial cancer; 42% were amplification peaks and 58% were deletion peaks; **Supplementary Table 3**

Genes (100): NKX3-1, SARAF, KCTD9, PPP2R2A, PDLIM2, SORBS3, LEPROTL1, EBF2, PBK, ERLIN2, BNIP3L, NEFL, TM2D2, POFUT3, ENTPD4, TRIM35, PEBP4, SLC39A14, ADRA1A, R3HCC1, DCTN6, RAB11FIP1, RBPMS, PIWIL2, EGR3, RHOBTB2, NUGGC, RNF122, ADAMDEC1, FZD3, TTI2, PNOC, ADAM18, MAK16, HMBOX1, PLPP5, NEFM, SCARA5, ADAM7, PLEKHA2, INTS9, UNC5D, ADRB3, TNFRSF10A, TACC1, ADAM32, ESCO2, PLPBP, GNRH1, LOXL2, ZNF395, DDHD2, CLU, CHMP7, KIF13B, UBXN8, DPYSL2, NKX2-6, DUSP26, TNFRSF10B, PPP2CB, TNFRSF10C, GSR, ADAM28, STC1, EPHX2, TNFRSF10D, BRF2, STAR, BIN3, ADAM9, IDO2, SLC25A37, MBOAT4, HTRA4, ASH2L, DUSP4, KCNU1, SCARA3, GTF2E2, FBXO16, PURG, DOCK5, PPP3CC, GOT1L1, EXTL3, IDO1, CDCA2, EIF4EBP1, ADAM2, STMN4, ADGRA2, LETM2, PNMA2, CCDC25, PTK2B, C8orf58, CCAR2, CHRNA2, TEX15
Column: NIHMS517488-supplement-5.xlsx-del_genes_annotated_UCEC_txt-8p11_23
Caption: to 95 in endometrial cancer; 42% were amplification peaks and 58% were deletion peaks; **Supplementary Table 3**

Genes (280): OR2AG2, PTPN5, RIC3, OR2D2, SCGB1C1, NLRP6, EPS8L2, TSPAN32, OSBPL5, DKK3, PGGHG, OR51T1, POLR2L, OR52A1, NLRP14, AP2A2, RPS13, TSPAN4, RHOG, TNNT3, IFITM2, OR51V1, CIMAP1A, OR51I1, LYVE1, MUC6, PIK3C2A, OR52B2, OR51B2, NUCB2, DENND2B, OR51A4, OR52N2, SWAP70, TNNI2, OR52E6, DUSP8, TRIM5, EIF3F, SAA1, TMEM9B, OR10A4, OR52H1, MRGPRX4, CDKN1C, INSC, TUB, C11orf58, PSMD13, SIGIRR, OR52I1, HPS5, CALCA, SYT8, CDHR5, OR52D1, CD81, BET1L, UBQLN3, NAV2, LMNTD2, MRGPRE, SMPD1, OR52N1, OR52I2, OR52K1, OR51G1, TRIM22, AMPD3, IFITM5, SAA4, OR52B6, MRPL23, ASCL2, TMEM80, DRD4, OR10A5, OR51E1, KRTAP5-3, TRIM68, SCT, CNGA4, TSG101, SAA2-SAA4, CAVIN3, GATD1, TMEM86A, CSRP3, BRSK2, KCNQ1, C11orf16, HBG1, TPP1, CTR9, HBG2, RPL27A, OR2AG1, CD151, DNHD1, KCNJ11, OR51A2, OR10A6, MRGPRX3, CARS1, NAP1L4, OR51E2, OR52K2, ADM, RIC8A, TRIM3, CHID1, CEND1, ART5, PSMA1, OR52A5, TSSC4, CRACR2B, IGSF22, TOLLIP, NLRP10, CTSD, MMP26, HBE1, OR56A3, TMEM41B, LSP1, STIM1, SLC25A22, OR56B1, LRRC56, OR56A1, SAAL1, MOB2, TRIM34, OR5P2, IRAG1, ZNF143, SOX6, CSNK2A3, ZNF215, GTF2H1, PDE3B, OLFML1, SAA2, LDHC, RPLP2, RRM1, IPO7, TRIM21, OR52W1, OR52N4, ZNF195, C11orf42, TRIM6-TRIM34, ZDHHC13, OR51L1, OR5P3, OR52J3, SLC67A1, APBB1, CYP2R1, KRTAP5-4, IFITM10, FAR1, KRTAP5-5, OR6A2, TEAD1, ASCL3, DCHS1, OR10A2, TAF10, SERGEF, MYOD1, OR51I2, MRPL17, PGAP2, PTDSS2, ZNF214, OR51F1, PIDD1, INS-IGF2, IRF7, MUC5B, RNH1, LDHAL6A, OR52R1, HPX, PARVA, OR52E2, IFITM3, OR51F2, E2F8, COPB1, OR51A7, B4GALNT4, LDHA, TH, KRTAP5-6, RASSF10, WEE1, NRIP3, OR52E8, RRP8, ILK, OR51M1, ARFIP2, TRPM5, OVCH2, USP47, ZBED5, OR51S1, OR52N5, ABCC8, SPTY2D1, FHIP1B, MRGPRX2, RBMXL2, LMO1, KCNC1, TIMM10B, OR51Q1, CYB5R2, OR52B4, MRGPRG, SBF2, TPH1, OR56B4, CCKBR, OR10A3, TRIM6, BMAL1, PTH, TALDO1, IFITM1, EIF4G2, SYT9, HBB, AKIP1, ANO9, PPFIBP2, OR56A5, BTBD10, OR2D3, MRGPRX1, UBQLNL, OR51B5, OR52M1, KRTAP5-2, OR56A4, KRTAP5-1, OR51B6, PKP3, OR51B4, CALCB, MUC2, UEVLD, ART1, OR51D1, RNF141, INS, DEAF1, SPON1, STK33, SCUBE2, HBD, RRAS2, OR52E4, GALNT18, C11orf21, CHRNA10, MICAL2, OR52L1, DENND5A, USH1C, OR51G2, RASSF7, PNPLA2, PLEKHA7, PHLDA2, NCR3LG1
Column: NIHMS517488-supplement-5.xlsx-del_genes_annotated_UCEC_txt-11p15_2
Caption: to 95 in endometrial cancer; 42% were amplification peaks and 58% were deletion peaks; **Supplementary Table 3**

Genes (628): FCN2, URM1, OR1L3, FSD1L, ZNG1E, SARDH, MIGA2, KIF27, SVEP1, GAS1, FOXD4L3, PBX3, ZFP37, SNX30, TBC1D2, RALGPS1, GARNL3, SLC71A2, PTGR1, PTCH1, AK1, FBXW2, TUBB4B, ALG2, NR4A3, HSD17B3, ANKRD20A1, ZNF189, AQP7, NMRK1, HNRNPK, GALNT12, FKBP15, TXNDC8, ZCCHC7, OR13C3, CARD9, EPB41L4B, UBAP1, NFX1, LRRC8A, SPATA31C2, FBXO10, MED22, SETX, IARS1, ZNF618, NFIL3, DPM2, PTRH1, PMPCA, NTNG2, ARPC5L, SMC2, ZBTB6, INVS, SIGMAR1, AMBP, DAPK1, TMEM250, CEL, ST6GALNAC6, CIZ1, PHYHD1, ALDH1B1, ARRDC1, ZNF462, NIPSNAP3B, RXRA, VPS13A, SUSD3, TLE4, SPATA31A5, OR2K2, MYORG, CNTNAP3B, SPATA31F1, OR1J4, ALAD, RNF208, UCK1, ACTL7B, CIMIP2B, WHRN, SURF2, ARID3C, PHPT1, PTAR1, STXBP1, ARHGEF39, OR13J1, EDF1, ZBTB43, ALDH1A1, PTPA, NSMF, DNM1, HSDL2, PRSS3, TLR4, OR1L8, STPG3, DIRAS2, RC3H2, PAXX, ASB6, ABHD17B, SPATA31C1, PPP6C, SPATA31D4, TTC16, USP20, PALM2AKAP2, SPATA31G1, FAM78A, ALDOB, GNE, FBXW5, FOXB2, SPATA31A7, ENTREP1, AGTPBP1, TPM2, DBH, ENG, OR13F1, SNAPC4, ERP44, SLC25A51, AGPAT2, GBGT1, ZER1, NOXA1, CFAP95, LHX2, SLC27A4, SSNA1, GAPVD1, ZNF79, ANKRD18A, TMEM203, ZNF883, PTGS1, PIP5KL1, SPINK4, CACFD1, PNPLA7, IPPK, DCAF10, SHC3, TMEM252, NOL6, RASEF, ASS1, NCBP1, FKTN, BBLN, NUP188, NACC2, RPL7A, CNTNAP3, ENTR1, PSAT1, ADAMTS13, RNF20, COL27A1, GPSM1, NTMT1, PRXL2C, LCN15, PABIR1, AKNA, ENTPD2, DNAJC25-GNG10, MUSK, OMD, SPATA31A6, TMEM141, SOHLH1, C9orf85, VAV2, SMU1, PRPF4, GSN, ABO, FIBCD1, GPR21, SLC25A25, LAMC3, FOXE1, GOLM1, PDCL, SPATA31D1, PCSK5, BARHL1, CAVIN4, TRIM32, OR1Q1, OR1L1, CNTRL, TLE1, DNAJA1, HDHD3, CIMIP2A, LPAR1, CFAP77, ST6GALNAC4, CDK5RAP2, NRARP, KIAA1958, INPP5E, OR1J2, CCL19, PIERCE1, KLF4, GKAP1, SURF1, SLC34A3, SHB, OGN, ANKS6, NINJ1, WDR5, LRRC26, OLFML2A, RAB14, UBQLN1, SECISBP2, CRAT, AQP3, FAM163B, POLE3, REXO4, LCNL1, ATOSB, WDR31, HABP4, AJM1, DNAI1, CTSL, EXD3, RORB, KYAT1, PAPPA, GNG10, CACNA1B, CLIC3, CERCAM, TRAF2, WDR38, MRPL41, ACTL7A, MAMDC2, PTGES, DIPK1B, GGTA1, COQ4, CLTA, ABCA2, SHOC1, OR1N2, ZFAND5, AIF1L, FUT7, OR2S2, QRFP, DDX31, SEC16A, APBA1, KIF24, FAM120AOS, RPL12, INIP, GRHPR, RPP25L, HINT2, SUSD1, GOLGA2, MOB3B, C9orf43, NTRK2, KCNT1, STOM, TNFSF15, TOPORS, NIPSNAP3A, CNTFR, SPATA31E1, NPDC1, DENND1A, ZNF169, MAPKAP1, EXOSC3, CKS2, PGAP4, OBP2B, RABL6, ZMYND19, CARD19, OR13C9, PSMD5, SPAG8, ENHO, FRRS1L, DNAJB5, FANCG, RAPGEF1, CYSRT1, RUSC2, SPACA9, FCN1, NANS, GLT6D1, DCAF12, OR1K1, CDK9, COL5A1, SLC31A2, TRUB2, NPR2, TPRN, B4GALT1, IFT74, LCN6, ERCC6L2, BSPRY, OR1L6, RAD23B, CHMP5, ZNG1F, DNLZ, FAM120A, MSANTD3-TMEFF1, KLF9, FBP2, S1PR3, RIGI, BAAT, TOMM5, SH2D3C, CORO2A, TBC1D13, DNAJC25, FRMPD1, ANKRD18B, WNK2, CREB3, PLPP7, DPH7, OR5C1, NDUFA8, BICD2, C9orf50, SLC44A1, OR1B1, ZDHHC12, BARX1, SLC28A3, OBP2A, MSMP, ZNF782, TRPM3, CAAP1, ZBTB34, ANGPTL2, ENTPD8, LCN1, ATP6V1G1, C9orf40, TAL2, TUT7, FOXD4L5, TOR1B, NAIF1, LCN10, PPP1R26, CTSV, NEK6, FUBP3, CRB2, C9orf57, TNC, EGFL7, SYK, NR6A1, ZBTB26, CCL21, RNF224, XPA, TXN, CDC26, EXOSC2, TEK, MELK, ADAMTSL2, LINGO2, ANP32B, C9orf72, PTGES2, OR13C2, SPTLC1, SLC35D2, TMEM268, OR13C4, FBP1, MSANTD3, MVB12B, OR13C8, PAEP, SLC46A2, PTBP3, SPTAN1, LRRC19, MAN1B1, CENPP, C9orf153, HEMGN, KIF12, C5, ZNF510, DPP7, PKN3, TGFBR1, PLPPR1, HSPA5, TMEFF1, AOPEP, PRRX2, GFI1B, PIGO, QNG1, TMC1, VCP, ASPN, CEMIP2, OSTF1, GRIN1, ELP1, UBE2R2, GDA, SURF6, ENDOG, GLIPR2, BAG1, DOLK, RBM18, RABGAP1, NUP214, ANAPC2, STOML2, QSOX2, FRMD3, ORM1, OR13C5, ZNF484, NDUFB6, TOR1A, OR1N1, IGFBPL1, MYMK, PTGDS, GCNT1, MORN5, RNF38, CCDC107, NCS1, ZNF658, SPATA31A1, PTPDC1, POMT1, SMC5, NXNL2, C8G, PRRC2B, IER5L, IL11RA, LMX1B, TESK1, FAM219A, GNAQ, CDC14B, TRIM14, COL15A1, DCTN3, SIT1, CEP78, DAB2IP, LCN9, ADGRD2, FOXD4L6, SEC61B, GABBR2, STKLD1, AUH, C9orf78, UBAP2, MRPL50, NELFB, NR5A1, SLC2A6, RGP1, BRD3OS, LCN12, TRPM6, STRBP, ORM2, SCAI, STX17, TOR2A, CA9, CCIN, RFK, OR1J1, RMI1, ZNF367, NAA35, PTPN3, NUTM2F, IFNK, TMOD1, CTNNAL1, ECPAS, CCDC183, UBAC1, CFAP157, TNFSF8, OR13D1, FPGS, GRIN3A, TTF1, OLFM1, RALGDS, PRUNE2, LRSAM1, IDNK, TMEM215, CCDC180, ECM2, FXN, SPMIP6, GLE1, PIP5K1B, ABL1, CD72, UNC13B, RECK, FGD3, ZBTB5, UGCG, ACO1, ISCA1, UAP1L1, PRKACG, PLAA, CYLC2, CARNMT1, TLN1, MED27, CDK20, SPOUT1, C9orf152, CCL27, NIBAN2, GPR107, GBA2, TRMO, TRAF1, AK8, GNA14, SLC31A1, ANXA1, TRMT10B, RNF183, ABCA1, PGM5, ABITRAM, RGS3, EQTN, NUTM2G, MEGF9, SLC2A8, DYNC2I2, NUDT2, NOL8, DOLPP1, LHX3, MRPS2, SEMA4D, SH3GLB2, ROR2, LCN2, OR1L4, GALT, PSMB7, SURF4, GOLGA1, HRCT1, SWI5, TMEM8B, SAPCD2, SPATA31A3, MAMDC4, GTF3C5, TSTD2, GADD45G, SPIN1, EEIG1, PPP3R2, POLR1E, MRRF, CAMSAP1, SET, TMEM245, ODF2, NDOR1, TJP2, APTX, TTLL11, TEX10, TOR4A, LHX6, FAM221B, LCN8, ZNF483, RPL35, FNBP1, RABEPK, TMEM38B
Column: NIHMS517488-supplement-5.xlsx-del_genes_annotated_UCEC_txt-9q34_11
Caption: to 95 in endometrial cancer; 42% were amplification peaks and 58% were deletion peaks; **Supplementary Table 3**

Genes (124): APOB, CGREF1, MBOAT2, GEN1, MSGN1, SMC6, DNAJC27, LAPTM4A, TPO, OST4, FAM228A, ATP6V1C2, SLC5A6, WDR35, HPCAL1, RNF144A, PFN4, GREB1, NTSR2, KIDINS220, FAM110C, DNAJC5G, ADI1, ASAP2, VSNL1, KHK, UCN, SDC1, NBAS, SLC35F6, ATRAID, TMEM214, MYT1L, FKBP1B, AGBL5, SH3YL1, SELENOI, NT5C1B-RDH14, TCF23, GAREM2, EIPR1, DRC1, CIB4, OSR1, RAD51AP2, TMEM18, KLF11, RDH14, LRATD1, ITSN2, PXDN, KCNF1, ADGRF3, EFR3B, IAH1, NOL10, SNTG2, RNASEH1, RSAD2, RRM2, RAB10, E2F6, CIMIP2C, DDX1, WDCP, ALLC, RPS7, DTNB, NT5C1B, TRAPPC12, LDAH, LPIN1, ABHD1, ALKAL2, KLHL29, PTRHD1, GDF7, DPYSL5, CENPA, CYRIA, TAF1B, RHOB, ADAM17, MATN3, ITGB1BP1, PREB, ADCY3, CENPO, PRR30, POMC, KCNS3, ID2, TP53I3, ACP1, CMPK2, CIMIP5, UBXN2A, TRIM54, HADHB, SOX11, EMILIN1, HS1BP3, HADHA, SF3B6, CPSF3, PDIA6, KCNK3, MAPRE3, CYS1, ROCK2, GRHL1, ODC1, KIF3C, SLC66A3, TTC32, SLC30A3, CAD, MPV17, COLEC11, MFSD2B, TRIB2, OTOF, PUM2, GTF3C2
Column: NIHMS517488-supplement-5.xlsx-del_genes_annotated_UCEC_txt-2p25_3
Caption: to 95 in endometrial cancer; 42% were amplification peaks and 58% were deletion peaks; **Supplementary Table 3**

Paper: PMC3966983 (part 12 of 12)
